Gene lists read by software from the paper's tables and supplementary files (Rummagene). Names were converted to human gene symbols, whatever the organism studied; row order is not kept.

Genes (9): XYLT1, NGFR, LCN12, PEX19, SMAD2, SMURF2, CD79B, EED, MAPK12
Column: KBIE_12_1976502.nxml--Gene
Caption: diseases of the nine central genes were explored and the results are summarized in **Table 1**  Characteristics of the nine candidate key genesCD79BEEDLCN12MAPK12NGFRPEX19SMAD2SMURF2XYLT1

Paper: PMC8806579
